Gene lists read by software from the paper's tables and supplementary files (Rummagene). Names were converted to human gene symbols, whatever the organism studied; row order is not kept.

Genes (9): AXIN1 ADAM17 TLE1 FGF2 MLX GRB10 NRG1 KIT ABL1
Column: 12918_2018_Article_535.nxml--Protein1
Caption: We were able to find five publications supporting our prediction, as shown in Table **5**  Literature validation of top five activating and inhibiting PPIs from effect type-annotated human PPIsSTAT1LIMK1MAPK1BRCA1RPS19GSK3AIRS1SMAD4AKT1LEF1

Genes (10): SMAD4 LEF1 RPS19 LIMK1 GSK3A BRCA1 STAT1 MAPK1 IRS1 AKT1
Column: 12918_2018_Article_535.nxml--Protein2

Paper: PMC5907154
